Gene lists read by software from the paper's tables and supplementary files (Rummagene). Names were converted to human gene symbols, whatever the organism studied; row order is not kept.

Genes (23): AKT3, CCND1, EGFR, EP300, GRB2, IL12B, IL6ST, JAK1, JAK2, MTOR, PDGFRA, PDGFRB, PIK3CB, PIK3R1, PIK3R2, PIM1, RAF1, SOCS3, SOS1, STAM2, STAT1, STAT3, STAT5B
Column: animals-11-00337.nxml--Unnamed_0
Caption: pathway. The resulting phosphorylation events within these pathways are listed in Table 3 and **Table 4**  T-cell receptor signaling pathway in chicken ceca on days 4, 6, and 10 of age. The results of this table indicate no clear path utilized by the host immunity of the T-cell receptor signaling pathwayProteinsAKT3CHUKFOSFYNGRB2GSK3BJUNLCKMAP2K1MAP2K2MAP3K7NFATC1NFATC2NFATC3NFKB1NFKBIAPAK1/2PDPK1PIK3R1PIK3R2PTPRCRAF1ZAP70

Genes (29): AKT3, ARRB1, ARRB2, CHUK, CRK, CRKL, GRB2, GRK5, GSK3A, GSK3B, JAK2, LYN, MAP2K1, NFKB1, NFKBIA, PAK1, PIK3R1, PIK3R2, PRKCD, PTK2, PTK2B, PXN, RAF1, SHC1, SHC3, SRC, STAT1, STAT3, STAT5B
Column: animals-11-00337.nxml--Chemokine_Signaling_Pathway

Genes (22): AKT3, CHUK, FOS, FYN, GRB2, GSK3B, JUN, LCK, MAP2K1, MAP2K2, MAP3K7, NFATC1, NFATC2, NFATC3, NFKB1, NFKBIA, PDPK1, PIK3R1, PIK3R2, PTPRC, RAF1, ZAP70
Column: animals-11-00337.nxml--T_Cell_Receptor_Signaling_Pathway

Paper: PMC7911350
